Source: Rummagene, which extracts columns of genes from supplementary tables. Genes are given as human symbols even where the study used another organism, and not in the table's order.

Genes (12): MT-ATP6 MT-ATP8 MT-CO1 MT-CO2 MT-CO3 MT-CYB MT-ND1 MT-ND2 MT-ND3 MT-ND4 MT-ND5 MT-ND6
Column: pone.0135643.s006.xlsx-Supp_Table_S5_Benign-Unnamed_7
Caption: **S5 Table**  Point heteroplasmic mtDNA mutations in 28 benign oral tissues.(XLSX)  Click here for additional data file

Paper: PMC4532422
